Paper: PMC13810540
Gene lists read by software from the paper's tables and supplementary files (Rummagene). Names were converted to human gene symbols, whatever the organism studied; row order is not kept.

Column: mmc5.xlsx-Sheet1-Unnamed_4
Genes (18): PTPRC CD19 CD68 IL3RA CD274 CD38 THBD CD4 MRC1 NCAM1 FCGR3B CTLA4 CD40 PDCD1LG2 CD80 CD163 CD14 CD86
